Paper: PMC12278697
Source: Rummagene, which extracts columns of genes from supplementary tables. Genes are given as human symbols even where the study used another organism, and not in the table's order.

Column: CCS3-19-e70034-s001.docx-0-Primer_Names
Genes (5): PFKFB3, ARG1, LDHA, HK2, GAPDH
